Source: Rummagene, which extracts columns of genes from supplementary tables. Genes are given as human symbols even where the study used another organism, and not in the table's order.

Genes (18): BCKDHA, LEP, EVC2, ASS1, CAST, APAF1, APOB, SMC2, ITGB2, SLC35A3, PRLR, DGAT1, F11, PRL, PRNP, CAPN1, UMPS, MSTN
Column: fvets-03-00113.nxml--Gene
Caption: (MSTN) in beef cattle where different SNP and insertion/deletions are responsible for the condition (**1**)  Selected genes with known effects on performance and health of cattleCD18UMPSPCLN1/CL16–MSTNSLC35A3LEPSCL4A2APAF1LBNEVC2CSNCASTSMC2LGBASSAPOBPRNPTG1DGAT1BCKDHAPRLRPRLFXICAPN1

Paper: PMC5156656
